Paper: PMC10324212
Gene lists read by software from the paper's tables and supplementary files (Rummagene). Names were converted to human gene symbols, whatever the organism studied; row order is not kept.

Column: 13148_2023_Article_1523.pdf-1-Gene
Genes (10): LGR6 TMEM132B DIP2C PAX7 CD151 SELP EGFR OTOG SDK1 NBL1
